Source: Rummagene, which extracts columns of genes from supplementary tables. Genes are given as human symbols even where the study used another organism, and not in the table's order.

Genes (5): PCDHGB7, FAT1, ME2, ME1, ME3
Column: ijn-9-3453.pdf-4-Unnamed_1; ijn-9-3453.pdf-4-Unnamed_3

Paper: PMC4113406
